Source: Rummagene, which extracts columns of genes from supplementary tables. Genes are given as human symbols even where the study used another organism, and not in the table's order.

Genes (20): EBF4, RGS18, ALK, MMP10, ADAM19, FCAMR, ASIC1, SPATA12, SHISAL1, CAMK2A, PPBP, GJA4, GTF2H2C, FAXDC2, CXCL5, H3-3A, F13A1, CCL19, TMEM37, SLC8A3
Column: 41435_2022_Article_164.nxml--Unnamed_1
Caption: The top **2**  Top up and downregulated genes in M2 MDMsGene symbolPPBPGTF2H2CRGS18SPATA12ALKTMEM37F13A1ASIC1CXCL5FAXDC2H3F3ACCL19KIAA1644FCAMRCAMK2AEBF4SLC8A3MMP10ADAM19GJA4

Paper: PMC9042695
